Paper: PMC8360346
Source: Rummagene, which extracts columns of genes from supplementary tables. Genes are given as human symbols even where the study used another organism, and not in the table's order.

Column: v1.xml-Table_2-Protein
Genes (8): CERS2 CERS5 CERS6 DEGS1 KDSR SPTLC1 SPTLC2 SPTLC3
